Source: Rummagene, which extracts columns of genes from supplementary tables. Genes are given as human symbols even where the study used another organism, and not in the table's order.

Genes (10): F8, F2, F5, ATP5PF, F7, F12, F9, F10, F3, F11
Column: ijbms-28-728.nxml-Table_1-Formula_code

Paper: PMC12057754
